Gene lists read by software from the paper's tables and supplementary files (Rummagene). Names were converted to human gene symbols, whatever the organism studied; row order is not kept.

Genes (6): ANGPT1 KITLG COL1A1 YBX1 GAPDH CXCL12
Column: JEV2-13-e12417-s005.xlsx-supplementary_sheet_1-Gene

Genes (110): PPP2R1A COMP RPL7 PKHD1L1 ANXA2 CCT8 PSME1 EIF4A1 COL2A1 COL6A2 A2M ACO1 HP HEG1 APP EML2 TAGLN2 RAN FASN MSN LRP1 CAP1 ANXA5 LGALS3BP THBS4 CCT4 FLOT1 RSU1 TLN1 MAMDC2 TFRC PPIA COLEC10 CLIC1 YBX1 THBS1 ITGAL TGFBI LAMC1 VCAN YWHAZ RAP1B SDCBP CCT6A LAMB1 GLIPR2 CCT5 CCT3 GALK1 HSPA5 HLA-C PGD SLC2A1 MYH9 ITIH3 NPM1 CD81 HSPG2 USO1 MFGE8 DSP STOM CCT2 JUP CCT7 SLC16A3 APOB SSC5D MAPRE2 ITGA6 HLA-G PLVAP LAMA2 DNM1L GNAI2 COL11A1 PRDX6 HBZ ITGB1 FN1 WDR1 ATP1A1 FLOT2 AGRN CLIP1 HSP90B1 MARCKSL1 ACAN VCL RAB10 COL1A2 ANXA6 H1-5 SVEP1 COL6A3 SUB1 NUMA1 NID1 MYH14 CKB RRBP1 ANXA11 ITGB2 RPS8 HAPLN1 SLC3A2 ANXA4 AHCY SLC4A1 COL18A1
Column: JEV2-13-e12417-s001.xlsx-Protein_distribution-gene_name; JEV2-13-e12417-s001.xlsx-Protein_distribution-gene_name_1; JEV2-13-e12417-s001.xlsx-Protein_distribution-gene_name_2; JEV2-13-e12417-s003.xlsx-EV_proteomics_Full_dataset-gene_name; JEV2-13-e12417-s003.xlsx-EV_proteomics_Cluster_results-gene_name; and 1 more

Genes (100): HSPA5 CCT8 CD9 CLTC PDCD6IP BSG LDHB PRDX1 FN1 ANXA2 GNAS HSP90AB1 ANXA5 PFN1 HSPA8 ANXA1 RAB5C SLC3A2 GPI GNB1 TFRC IQGAP1 CCT2 YWHAE CCT3 EEF2 H4C4 H4C1 TSG101 FLNA RAC1 ACTN1 KRT1 YWHAZ MYH9 H4C8 RALA GAPDH H4C11 ACLY PRDX2 H4C2 VCP H4C9 CFL1 TPI1 EIF4A1 TUBB4B CLIC1 PPIA SDCBP ENO1 CCT6A H4C6 PGK1 ACTN4 ALB GSN ACTB RAN RHOA ATP1A1 MSN CD81 RAB7A HSP90AA1 TCP1 FASN KPNB1 EZR YWHAG H4C12 ALDOA AHCY GDI2 ANXA7 YWHAQ UBA1 CD63 FLOT1 ANXA11 C3 ITGB1 LGALS3BP LDHA RAP1B CCT4 EEF1A1 GNAI2 H4C16 YWHAB ANXA6 CDC42 PKM KRT10 TLN1 CAP1 GNB2 A2M RAB10
Column: JEV2-13-e12417-s001.xlsx-Protein_distribution-Vesciclepedia

Genes (36): ANXA6 MSN SLC3A2 RAP1B ANXA5 CLIC1 FASN FLOT1 PPIA CCT3 CCT2 YWHAZ STOM RAN THBS1 CCT4 AHCY CD81 LGALS3BP A2M CCT6A FN1 ATP1A1 EIF4A1 MFGE8 GNAI2 ITGB1 TFRC SDCBP CAP1 ANXA11 RAB10 TLN1 CCT8 HSPA5 ANXA2
Column: JEV2-13-e12417-s001.xlsx-Protein_distribution-EV_associated_proteins

Genes (10): FLOT2 COL11A1 COL6A2 HLA-C COL18A1 COL1A2 COL6A3 HLA-G HSP90B1 APP
Column: JEV2-13-e12417-s001.xlsx-Protein_distribution-other_EV_associated_proteins

Genes (6): MYH14 NPM1 YBX1 HSPG2 TGFBI MYH9
Column: JEV2-13-e12417-s001.xlsx-Protein_distribution-AML_regulated_proteins

Genes (202): LRP1 CCT4 CCT2 C1QTNF3 SVEP1 VCAN PSME1 ANXA4 CLTC FASN FLNA TLN1 HSPG2 RPS9 C5 CD81 RAB14 BHMT YWHAG DMBT1 UBA1 ANGPTL3 ACTR3 TFRC LCP1 EML2 NUMA1 RELN TOP1 COL9A1 RPS3A WDR1 IDH1 XRCC6 SLC4A1 TGFBI FERMT3 ITGB2 RAB10 YWHAZ RPS2 PRG4 CLIP1 RPS3 SPTAN1 CLIC1 HLA-G AGRN RAP1B COL6A2 HNRNPK MARCKSL1 ATP1A1 PHGDH THBS4 COL6A3 LAMB1 LIMS1 HSPA8 PPIA PARVB MSN TALDO1 RHOG PYGL IQGAP1 CAPZA1 RAB2A ANXA6 A2M EEF2 PAICS ITGB1 MAMDC2 PGK1 PGD COL12A1 COL6A1 DPYSL2 PFKP ITIH2 NID1 COL1A2 HLA-C LGALS3BP CCT7 STOM TCP1 H2AX HSPA5 LAMA3 RPS8 JUP KTN1 IGFALS GALK1 VWF CALD1 SSC5D TAGLN2 CAP1 PKM ITGA6 ALDOA EPB41 VCP HP COMP MFGE8 LDHB HMCN1 HSP90AB1 LAMA2 TNC CKB CCT6A RAB7A ACTN1 EEA1 COL10A1 GNAI2 MAPRE2 RAN PDCD6IP ACAN USO1 RPL35 ANXA11 SUB1 ITIH3 RSU1 CCT5 BSG COL18A1 COL2A1 H1-5 VCL APP FLOT2 SLC2A1 SLC3A2 PRDX6 PKD1 LDHA FN1 PGM1 ANXA2 ADH5 CCT3 ANXA5 ACLY RAB1A SLC1A5 RAB1B F13A1 ILK CDC42 AHCY HSP90AA1 CFL1 FSCN1 LAMC1 EHD3 CCT8 RRBP1 HEG1 EEF1G HAPLN1 ACO1 COL11A1 MACROH2A1 PKHD1L1 RHOA RAB8A APOB H4C1 CD63 EIF4A1 YBX1 MYH14 COLEC10 HSP90B1 COL6A6 SLC16A3 FLOT1 MYH9 RPL6 THBS1 NPM1 ASS1 RPL7 GLIPR2 PLVAP PPP2R1A HBZ FBLN1 DSP ENO1 ITGAL SDCBP DYNC1H1 DNM1L
Column: JEV2-13-e12417-s003.xlsx-EV_proteomics_Limma_results-gene_name

Paper: PMC10948369
